Source: Rummagene, which extracts columns of genes from supplementary tables. Genes are given as human symbols even where the study used another organism, and not in the table's order.

Genes (11): APOE, COL4A3, COL4A4, COL4A5, GLA, NPHP3, PAX2, RMND1, TTC21B, UMOD, WT1
Column: 41525_2021_Article_219.nxml--Genotype_inheritance

Paper: PMC8253729
